Paper: PMC9498616
Source: Rummagene, which extracts columns of genes from supplementary tables. Genes are given as human symbols even where the study used another organism, and not in the table's order.

Column: gels-08-00561.nxml--Sample
Caption: case, only P407 affects the gelation temperature but other polymers do not (Figure 1, **Table 4**)  Results of the experiments (mean values) of the samples for the factorial designS1S2S3S4S5S6S7S8S9S10S11S12S13S14S15S16S17S18S19S20S21S22S23S24S25S26S27
Genes (15): PSMD1, RPS13, RPS15, RPS16, RPS17, RPS18, RPS19, RPS20, RPS21, RPS23, RPS24, RPS25, RPS26, RPS27, RPS5
